Gene lists read by software from the paper's tables and supplementary files (Rummagene). Names were converted to human gene symbols, whatever the organism studied; row order is not kept.

Genes (338): ACAN, ACE2, ACP3, ADAM12, ADAMTS8, ADAT3, ADORA1, AKR1C3, ALDH1A2, ALKBH7, AMPD3, ANGPT2, ANO1, AP3B2, APCDD1, ARC, ARID5B, ARPC4, BAMBI, BHLHE22, BHLHE41, BMI1, BMPER, BSPRY, C11orf96, C15orf61, C16orf95, C1QTNF1, C1QTNF2, C2CD4A, CACNA1G, CALHM5, CAMK2N2, CASP4, CBLN2, CBR3, CCBE1, CCND1, CD70, CDC42EP5, CDH23, CDKN1A, CDKN1C, CDX2, CELA2A, CEMIP2, CFAP90, CHODL, CHRM3, CHST1, CHST8, CITED4, CLIC5, CLMP, CLSTN2, CNFN, CNKSR2, CNTFR, COL15A1, COL25A1, COL8A1, COMMD3, COPS9, CORO7, CRTAC1, CSPG4, CXCR4, CYP1B1, DCHS1, DDAH2, DEPP1, DGKK, DHRS3, DIRAS3, DKK3, DLL4, DNAJC22, DPM3, DSCAML1, DUSP6, EDA2R, EDN1, EDNRB, EFNA2, EGF, EGFLAM, EGR1, ELFN1, EMC9, ENPP5, EPHA2, EPHB3, ESRRB, ETV1, ETV4, ETV5, FA2H, FAM111B, FAM181B, FAT3, FBLN7, FBXL14, FBXL7, FIBCD1, FIBIN, FIGNL2, FJX1, FNDC1, FOXA2, FOXC2, FOXQ1, FREM1, FREM2, FSTL4, FZD10, FZD8, GALNT14, GATA6, GBP1, GCNT2, GDF15, GNAO1, GNB1L, GOLGA7B, GPR19, GPR50, GRM4, H2AJ, HBQ1, HCN4, HDAC9, HECW1, HES2, HHIP, HMCN1, HOXA4, HOXA5, HOXA6, HOXA7, HOXA9, HOXB2, HOXB6, HOXB8, HOXC12, HOXC5, HOXC6, HPSE, HS3ST3A1, IDNK, IFI6, IGFBP7, IGSF10, IL15, INA, INAFM1, INHBB, INPP5D, INSM1, ISM2, ITGA9, ITIH6, KCNA1, KCNB2, KCNK13, KCTD12, KDR, KIF26B, KISS1R, KRTAP19-1, LHPP, LIPG, LIPH, LMCD1, LMO1, LRFN5, LRRC10B, LRRC26, LSAMP, LYPD1, MAFA, MAFF, MAL2, MDGA2, METRN, MICA, MMP15, MMP2, MPDU1, MSX2, MTLN, MZT2B, NHLH2, NICOL1, NKX1-2, NKX2-5, NKX6-2, NME3, NMNAT2, NOTUM, NOXO1, NPB, NPTX2, NR0B1, NR1H2, NRXN1, NRXN2, NTN1, NTNG1, NTRK2, NTS, NUDT8, NWD2, OSGIN1, OSTN, PAMR1, PCDH1, PCDH10, PCDH19, PCDH7, PCDHAC1, PCDHGC4, PCK1, PDE3A, PDF, PDGFA, PGF, PGM2L1, PGP, PHLDA1, PHLDA2, PIM3, PLP1, PLPPR3, PLXNA4, POMC, PRDM8, PRR15, PRR5L, PTCHD1, PTPRB, PTPRO, PTX3, PWWP3B, QSOX1, RGS4, RGS9, RIPPLY2, RNF43, RNLS, ROBO2, ROR2, RPL36, RPL38, RPL39, RPLP2, RPRM, RPRML, RPS21, RPS28, RPS29, RRAGD, RTN4R, RTN4RL2, SALL4, SCARA5, SCN1B, SDC4, SEMA3A, SEZ6L, SFRP5, SHC3, SHC4, SHISA2, SHISA3, SKOR1, SLC13A4, SLC16A6, SLC2A14, SLC2A3, SLC30A10, SLC30A2, SLC33A2, SLC34A3, SLC38A4, SLC5A12, SNAI2, SOX21, SP5, SP6, SP9, SPRY4, SSTR1, ST8SIA2, STC1, STRA6, SUSD4, SYT2, TBX20, TBXT, TFPI, TFPI2, TGFB1, TGFB1I1, THBD, THBS1, THSD4, TMEM132A, TMEM132E, TMEM200C, TMEM229A, TMEM255A, TMEM258, TMEM59L, TMT1A, TNFSF9, TP73, TRANK1, TRIM26, TRIM7, TRIM71, TRPA1, TSHZ2, TXLNB, UBE2S, VAT1L, WDR72, WNT1, WNT3A, WNT5A, WNT6, WNT7B, XKR5, ZBTB42, ZDHHC12, ZNF467, ZNF503, ZNF608, ZNF703
Column: 41586_2022_4598_MOESM6_ESM.xlsx-Fig_4f-NOL9_KD_upreg

Genes (511): A4GALT, ABLIM3, ABTB3, ACAN, ACP3, ACTA2, ACYP2, ADAM12, ADAMTS15, ADAMTS17, ADAMTS7, ADAMTS8, ADAMTSL3, ADARB2, ADAT3, ADCY5, ADGRA1, ADGRG2, ADORA1, AFF2, AGAP2, AGTR1, AKR1C3, ALDH1A2, ALOX5, AMOT, AMPD3, ANKRD34B, ANKRD63, ANKRD9, ANO1, ANTKMT, APCDD1, APOC1, ARHGAP33, ARHGAP6, ARL2, ART5, ATOH8, ATP1A3, ATP1B2, ATP5F1D, ATP5ME, ATP5MF, B3GAT1, BATF3, BBLN, BCAN, BCL11B, BHLHE22, BHLHE23, BHLHE41, BMP3, BMP6, C11orf96, C15orf61, C16orf95, C1QL1, C1QTNF4, C1orf53, C2CD4A, CABP1, CACNA1C, CACNA1G, CACNA1H, CACNG5, CACNG7, CAMK2N2, CASTOR1, CBR3, CCDC107, CCND1, CD70, CDH1, CDH22, CDH23, CDK5R2, CDKN1A, CDKN1C, CEBPA, CELF5, CFAP144, CFD, CHGA, CHODL, CHRM3, CHRNA4, CHST2, CHST8, CHST9, CITED4, CKB, CLMP, CLSTN2, CNFN, CNIH3, CNKSR2, CNTFR, COL13A1, COL15A1, COL25A1, COL8A1, COMMD3, COPS9, CORO7, COX8A, CPLX2, CPS1, CRACDL, CREG2, CRLF1, CRTAC1, CTU1, CTXN1, CXCL12, CXCR4, CYP2J2, CYP4F22, CYP4X1, CYRIA, CYSRT1, DBP, DBX2, DCHS1, DCLK3, DDAH2, DEPP1, DGKK, DLL3, DLX1, DLX2, DLX4, DNER, DPM3, DRD2, DSCAML1, DTX4, ECI1, EDA2R, EFNA2, EFNA3, EGFLAM, ELFN1, ELFN2, EMX1, EPAS1, EPHB1, EPHB3, EPOP, ERG, ESRRB, ESX1, EXOC3L1, F12, FAM111A, FAM111B, FAM131B, FAM163A, FAM174C, FAM181B, FAM43B, FBLN7, FBXL16, FBXL7, FEZ1, FGD5, FIBCD1, FLI1, FLRT2, FNDC1, FOLH1, FOSL1, FOXA2, FOXC2, FOXD1, FOXF1, FOXI3, FOXQ1, FREM1, FSCN1, FSTL4, FZD1, FZD10, FZD8, G0S2, GABBR2, GABRD, GADD45G, GAS6, GDF10, GDF15, GFRA2, GOLGA7B, GREM2, GRM4, GSG1L, H2AC25, H2AJ, H2AX, HAGHL, HAPLN3, HBQ1, HCN4, HDAC9, HES2, HES4, HIC1, HIGD2A, HOPX, HOXA4, HOXB2, HOXB5, HOXB6, HOXC12, HOXC4, HOXC5, HOXC9, HPGD, HRH3, HS3ST3A1, HS3ST3B1, HS3ST6, HSD11B2, HSPE1, HTR1D, HTR6, IER5, IER5L, IGDCC3, IGFBP7, IGSF9, INA, INAFM1, INHBB, INPP5D, INSM1, IRX4, ISM1, ISM2, ITGA8, ITGA9, KCNA1, KCNA6, KCNB2, KCNC3, KCNH3, KCNJ12, KCNK13, KCNMA1, KCNS3, KCTD12, KDR, KIAA1549L, KIF26B, KISS1R, KLF2, KLHL31, KRT10, KRTAP19-1, LGI3, LHX1, LHX9, LINGO1, LIPG, LMO1, LMO2, LMO3, LRATD1, LRFN5, LRRC10B, LRRC26, LUZP2, MAFA, MAFB, MAL2, MAMLD1, MAN1C1, MAT1A, MATK, MCRIP2, MDGA1, MDGA2, MESP1, MESP2, METRN, MEX3D, MICA, MICOS10, MMP15, MMP2, MN1, MTLN, MYH11, MZT2B, NCAN, NDUFA3, NDUFB1, NDUFB2, NEURL1B, NGFR, NHLH2, NHS, NICOL1, NKAIN1, NKX1-2, NKX2-2, NKX2-5, NKX6-2, NME1, NME2, NME3, NMUR2, NOG, NOTUM, NOXO1, NPAS1, NPB, NPDC1, NPPC, NPTX1, NPTX2, NPTXR, NR0B1, NR5A1, NRG3, NRL, NRTN, NRXN1, NRXN2, NRXN3, NT5E, NTN3, NTNG1, NTRK2, NUDT8, NWD2, NXPH4, OAF, OLFM1, OLFML2B, OLIG1, OSTN, OTP, OVCA2, PAK5, PAQR4, PAX2, PCDH1, PCDH10, PCDH19, PCDHA11, PCK1, PCSK1N, PDE2A, PDE3A, PDGFA, PET100, PGP, PHLDA2, PIP5KL1, PITX3, PLAC1, PLAU, PLPPR3, PLXNA4, PLXNC1, POLR2L, POMC, POU3F1, PPAN, PPDPF, PPP1R14C, PPP1R3G, PRDM13, PRDM16, PRDM8, PROK2, PRR15, PRR5L, PTCHD1, PTGER2, PTMS, PTPN5, PTPRB, PTPRO, PTRHD1, PWWP3B, RAB26, RAMP2, RASD2, RASL11A, RBM24, RGS9, RIPPLY2, RIPPLY3, ROMO1, ROR2, RPL13, RPL27, RPL28, RPL36, RPL37A, RPL38, RPL39, RPLP1, RPLP2, RPP25L, RPRM, RPRML, RPS15A, RPS19, RPS21, RPS23, RPS27, RPS27A, RPS28, RPS29, RTN4R, RTN4RL1, RTN4RL2, RUNX3, SCN1B, SCN4B, SCUBE1, SECTM1, SERF2, SERINC2, SERPINE2, SERTM1, SEZ6L, SFRP5, SGPP2, SH3RF3, SHISA3, SIX2, SLC17A7, SLC30A2, SLC30A3, SLC33A2, SLC34A3, SLC38A4, SLC8A2, SLC9A9, SLCO3A1, SLIT3, SMTNL2, SNAI2, SNCB, SNED1, SOWAHB, SOX21, SOX8, SP5, SP6, SP9, SPHK1, SPOCK1, SRPX, ST3GAL1, ST3GAL3, ST8SIA2, STUM, SYNGR3, SYT2, SYT7, TAL1, TBXT, TCF24, TENM4, TESC, THBD, THEM6, TKTL1, TLX3, TMEM121B, TMEM132E, TMEM158, TMEM160, TMEM163, TMEM200C, TMEM229A, TMEM256, TMEM258, TMEM37, TMEM59L, TNFSF9, TRIM47, TRIM7, TSHZ2, TSPAN11, TUSC1, UNC5A, USH1G, UTF1, VAT1L, VEGFC, VGLL2, WDR72, WDR83OS, WNT2B, WNT3A, WNT6, WNT7B, XKR5, ZBTB7C, ZIC3, ZNF467, ZNF524, ZNF580, ZNF771, ZSCAN18
Column: 41586_2022_4598_MOESM6_ESM.xlsx-Fig_4h-LAS1L_KD_upreg

Genes (1439): A1BG, ABCA1, ABCA10, ABCA2, ABCA3, ABCA7, ABCB6, ABCC6, ABCC8, ABCC9, ABCG1, ABI3BP, ABLIM2, ABRAXAS1, ABTB3, ACADL, ACAN, ACAP3, ACBD4, ACCS, ACHE, ACOXL, ACSBG1, ACSL6, ACTN2, ADAM12, ADAM8, ADAMTS10, ADAMTS12, ADAMTS13, ADAMTS14, ADAMTS2, ADAMTS5, ADAMTS6, ADAMTS7, ADAMTS8, ADAMTSL3, ADAMTSL4, ADARB2, ADCYAP1R1, ADD3, ADGRA1, ADGRA2, ADGRB1, ADGRB2, ADGRD1, ADGRG2, ADHFE1, ADORA1, ADPRH, ADRA1A, ADRA2A, ADSS1, AFAP1L2, AFF3, AGAP2, AGAP4, AGAP6, AGAP9, AGRN, AGTR1, AHNAK2, AHSG, AK5, ALDH1A1, ALDH1A2, ALDH1A3, ALDH1L1, ALDH1L2, ALKAL1, ALOX5, ALPL, ALS2CL, AMBN, AMER2, AMH, AMT, ANGPT1, ANK2, ANKDD1A, ANKRD29, ANKRD31, ANKRD34B, ANKRD37, ANKS1B, ANO1, ANO4, ANTKMT, AP1G2, AP3B2, AR, ARHGAP20, ARHGAP4, ARHGAP6, ARHGEF4, ARHGEF5, ARK2C, ARMC3, ARSA, ARSG, ART5, ARX, ASB13, ASIC1, ASIC2, ASIC3, ASTN1, ATG16L2, ATOH1, ATP1A3, ATP1B2, ATP2B2, ATP2B3, ATP6V1B1, ATP6V1C2, ATP8A2, ATP8B3, B3GALT1, B3GAT1, B4GALNT1, BAALC, BACE2, BAIAP2L2, BAIAP3, BBC3, BCHE, BCL11B, BDKRB2, BDNF, BEST2, BEX5, BHLHE22, BHLHE40, BHLHE41, BICDL2, BLK, BMERB1, BNC1, BNIP3, BRICD5, BSPRY, BTNL9, C10orf105, C10orf95, C11orf96, C17orf67, C1QL2, C1QL4, C1QTNF1, C1QTNF12, C1QTNF2, C1QTNF4, C1RL, C20orf204, C2CD4A, C3, C5, C5orf63, C6orf141, C8orf34, CA12, CA13, CA2, CACNA1B, CACNA1C, CACNA1D, CACNA1G, CACNA1H, CACNA1I, CACNA2D3, CACNG4, CACNG5, CACNG7, CADM2, CALB1, CALB2, CALY, CAMK1G, CAMK2B, CAMK4, CAMKV, CARD14, CARMIL3, CASKIN1, CATSPERQ, CATSPERZ, CBFA2T3, CBLN1, CBLN2, CBS, CCDC149, CCDC17, CCDC177, CCDC191, CCDC57, CCDC61, CCDC78, CCDC85A, CCDC88B, CCKBR, CCM2L, CCND1, CCR10, CD24, CD34, CD44, CD70, CD80, CDC42BPG, CDH1, CDH11, CDH12, CDH22, CDH23, CDH3, CDH4, CDH8, CDHR1, CDK18, CDK5RAP3, CEACAM1, CEACAM19, CELF4, CELF5, CEMIP, CEMP1, CERKL, CES3, CFAP276, CFAP418, CFAP43, CFAP44, CFAP46, CHAD, CHD5, CHGA, CHGB, CHODL, CHP2, CHRD, CHRDL1, CHRDL2, CHRM3, CHRNA4, CHST13, CHST4, CHST8, CIMAP1D, CKLF, CLDN1, CLDN6, CLEC4F, CLMB, CLMP, CLSTN2, CLVS2, CMBL, CMTM1, CNIH3, CNKSR2, CNNM1, CNPY1, CNR1, CNTFR, CNTN3, CNTNAP1, CNTNAP2, COL13A1, COL14A1, COL15A1, COL18A1, COL19A1, COL21A1, COL22A1, COL23A1, COL25A1, COL26A1, COL27A1, COL2A1, COL4A3, COL4A4, COL5A2, COL6A6, COL7A1, COMMD3, COMTD1, CORO2B, CORO6, CORO7, CPLX1, CPNE7, CPS1, CPT1B, CPXM1, CPZ, CR1L, CR2, CRABP2, CRACR2B, CRHR1, CRHR2, CRLF1, CRMP1, CRTAC1, CRYM, CSAD, CSKMT, CSMD2, CSMD3, CTHRC1, CTNNA2, CTNND2, CUBN, CXCL12, CXCL14, CXCR4, CYP24A1, CYP26A1, CYP27C1, CYP2D6, CYP2D7, CYP2E1, CYP2J2, CYP2S1, CYP4F22, CYP7B1, CYRIA, CYS1, DAB1, DACH2, DCHS1, DCLK1, DCLK3, DCST1, DCST2, DDIT4, DEGS2, DENND3, DENND6B, DEPTOR, DGAT2, DGKK, DHRS3, DIRAS2, DISP3, DLEU7, DLG2, DLG4, DLGAP1, DLGAP2, DLGAP3, DMRTA1, DNAAF11, DNAH6, DNAJC5G, DNER, DOC2A, DOCK10, DOCK8, DPP7, DPY19L2, DPYSL4, DRAXIN, DRC11, DRP2, DSCAML1, DTX1, DTX4, DYNC1I1, DYSF, EBF4, EBLN2, EEF2K, EFNA2, EFNA3, EFNB3, EGFL7, EGFLAM, EGFR, EGR2, EGR3, ELAVL2, ELFN1, ELFN2, ELMO1, ELMO3, ELOVL7, EML2, EML6, EMX1, ENG, ENO3, ENPP2, ENTPD8, EPB41L4A, EPCAM, EPHA3, EPHA8, EPHB1, ERBB3, ERBB4, ERG, ERV3-1, ESAM, ESPN, ESRP2, ESRRB, ESRRG, ESX1, ESYT3, EVA1A, EVA1C, EXD3, EYA2, F12, F5, FAAH, FADS2, FAM107A, FAM110C, FAM111A, FAM111B, FAM131B, FAM131C, FAM133A, FAM163A, FAM181B, FAM20C, FAM43B, FAM78A, FAM78B, FAM81A, FAS, FBLN7, FBN2, FBN3, FBXL16, FBXL6, FBXL7, FBXL8, FERMT1, FEV, FEZ1, FGD5, FGF12, FGF13, FGF9, FGFR4, FHAD1, FIBCD1, FIGNL2, FKBP10, FLRT1, FLRT2, FLT3, FMNL1, FN3K, FNDC1, FOSL1, FOXA2, FOXF1, FOXL2NB, FOXN4, FRMPD4, FRRS1L, FSCN1, FST, FSTL4, FUT9, FZD10, G0S2, GAA, GAB3, GABBR2, GABRA2, GABRA4, GABRB1, GABRB3, GABRD, GABRQ, GALNT12, GALNT14, GALNT16, GALNT3, GALNT9, GALNTL6, GAP43, GARNL3, GAS6, GASK1A, GASK1B, GCGR, GCOM1, GDF10, GDPD3, GGTA1, GIPC3, GIPR, GJA5, GLA, GLB1L3, GLDN, GLI4, GLIS1, GLS2, GLUD2, GLYATL2, GNAO1, GNB3, GNG4, GNG7, GNRH1, GOLGA6L9, GOLGA8A, GOLGA8B, GPC2, GPC6, GPER1, GPM6A, GPM6B, GPNMB, GPR101, GPR12, GPR158, GPR19, GPR37, GPR4, GPR50, GPR85, GPRASP1, GPT, GRAMD2B, GREB1, GREM2, GRID1, GRID2, GRID2IP, GRIK3, GRIK4, GRIN1, GRIN2B, GRIN2C, GRIN3B, GRIP2, GRM5, GRM8, GSAP, GSDMB, GSG1L, GSTO2, H1-0, H2AC25, H4C16, HAGHL, HAPLN2, HAPLN3, HAS2, HBQ1, HCN3, HCN4, HCRTR2, HELT, HES2, HES4, HES6, HES7, HGF, HHIP, HIC1, HIF3A, HILPDA, HLF, HMCN1, HMX2, HOXA13, HOXB5, HOXC11, HOXC5, HOXD4, HOXD9, HPCA, HR, HS3ST1, HS3ST6, HS6ST3, HSD11B1L, HSD11B2, HSD17B14, HSF4, HSPA12A, HSPG2, HTR1B, HTR1D, HTR1F, HTR2A, HTR3A, HTR6, HTRA1, HTRA3, ICA1, ICAM5, IDUA, IFT140, IGFBPL1, IGIP, IGLON5, IGSF1, IGSF10, IGSF21, IGSF5, IGSF9, IHH, IKZF1, IKZF3, IL15RA, IL17RB, IL1RAPL1, IL20RA, IMPG2, INA, INAVA, INCA1, INHBB, INSIG1, INSM1, INSYN2A, INSYN2B, IQGAP2, IRF5, IRX4, IRX6, ISL1, ISLR2, ISM1, ISM2, ITGA11, ITGA4, ITGA8, ITGA9, ITGB7, ITIH4, ITPR3, JAG1, JAG2, JAKMIP1, JAKMIP3, JAM2, JPH1, JPH3, JRKL, KANK1, KANK4, KCNA1, KCNA2, KCNA3, KCNA6, KCNAB2, KCNB2, KCNC3, KCND2, KCND3, KCNF1, KCNH1, KCNH3, KCNH4, KCNIP1, KCNIP2, KCNJ10, KCNJ12, KCNJ4, KCNK15, KCNK2, KCNK6, KCNK9, KCNMA1, KCNN2, KCNN3, KCNQ1, KCNQ2, KCNQ3, KCNS3, KCNV1, KCTD12, KCTD8, KDR, KEL, KHDRBS3, KIAA1217, KIAA1549L, KIF19, KIF1A, KIF26B, KIFC2, KISS1R, KLHDC8A, KLHDC9, KLHL17, KLHL3, KLHL32, KLHL4, KLHL41, KLK1, KLK10, KLK4, KNDC1, KREMEN2, KY, KYAT1, L1CAM, L3MBTL1, L3MBTL4, LAG3, LAIR1, LAMA1, LAMA2, LAMA3, LAMA5, LAMB2, LAMC3, LAMP5, LANCL3, LARGE2, LDB2, LECT2, LGI1, LGI3, LGR5, LHPP, LHX1, LIME1, LINGO3, LIPA, LIX1, LMF1, LMNTD2, LMO3, LOX, LPCAT4, LRAT, LRATD1, LRFN2, LRFN5, LRP2, LRRC10B, LRRC15, LRRC17, LRRC26, LRRC38, LRRC4B, LRRC4C, LRRC71, LRRCC1, LRRK1, LRRN2, LRRTM1, LRRTM2, LSAMP, LTB4R, LTB4R2, LTBP4, MAFA, MAGI2, MAL2, MAMDC4, MAMLD1, MAN2C1, MAP2, MAPK15, MAPK8IP3, MAPT, MAST1, MATK, MBLAC2, MCIDAS, MCTP1, MDGA2, MEGF10, MEGF11, MEGF6, MEIS3, MELTF, MEOX2, METRN, MICALL2, MKX, MLC1, MLLT11, MLXIPL, MMD2, MMP14, MMP16, MMP17, MMP2, MMP25, MPPED1, MRC2, MROH1, MROH6, MSS51, MTMR11, MTMR7, MTSS1, MXI1, MXRA8, MYB, MYCN, MYL3, MYO15A, MYO15B, MYOD1, MYOM2, MYRF, MYT1, MZF1, N4BP2L1, NALF1, NAP1L3, NAPRT, NAPSA, NAV1, NAV3, NBEAL2, NCALD, NCAM2, NCAN, NCKAP1L, NEBL, NECAB1, NECAB2, NEFM, NEGR1, NEIL1, NEK8, NELL1, NEMP2, NES, NEURL1B, NEUROG1, NEUROG2, NFASC, NFATC4, NGFR, NHLH2, NHS, NID2, NIPAL4, NIPSNAP3B, NKAIN1, NKAIN3, NKX1-2, NKX2-1, NKX6-2, NME5, NMNAT2, NMNAT3, NMRK2, NMUR1, NOG, NOL4, NOS1, NOS1AP, NOS2, NOTUM, NOXA1, NPAS1, NPAS2, NPBWR1, NPNT, NPR1, NPTX1, NPTX2, NPTXR, NPY1R, NPY2R, NPY5R, NR0B1, NR2E1, NR2E3, NR5A1, NR5A2, NRBP2, NRCAM, NREP, NRG3, NRG4, NRP2, NRTN, NRXN1, NRXN2, NT5M, NTF3, NTNG2, NTRK1, NTRK2, NTRK3, NWD2, OAF, OAS1, OCA2, OGDHL, OLFM1, OLFML2A, OLFML2B, OLIG1, OLIG3, OPLAH, OPRD1, OPRL1, ORAI3, OSBPL7, OTOP2, OVOL2, OXTR, P2RX2, P2RX5, P2RY1, P4HA1, PABPC1, PABPC1L, PADI2, PAK3, PAN2, PAPLN, PAQR5, PAQR6, PAQR8, PARP10, PAX2, PAX5, PAX7, PCBP3, PCDH1, PCDH10, PCDH11X, PCDH19, PCDH8, PCDHA11, PCED1A, PCSK4, PDE1B, PDE2A, PDE3A, PDE4C, PDE6C, PDE8B, PDE9A, PDGFB, PDGFRA, PDIA2, PDK1, PDZD4, PDZD7, PFKFB3, PFKFB4, PFKP, PGCKA1, PGGHG, PGLYRP1, PGM5, PGR, PHACTR1, PHACTR3, PHF21B, PHYHD1, PHYHIPL, PIANP, PID1, PIEZO1, PIF1, PIGQ, PIGZ, PIK3IP1, PIK3R5, PILRB, PIP5K1B, PIP5KL1, PITX3, PKD2L2, PKHD1, PKIA, PKNOX2, PLA2G6, PLB1, PLCB4, PLCG2, PLCH2, PLD5, PLEKHD1, PLEKHG4, PLIN1, PLIN2, PLIN5, PLK5, PLLP, PLOD2, PLPP4, PLPPR3, PLXDC2, PLXNA4, PLXNB3, PNCK, PNLIPRP2, PODXL, PODXL2, POMC, POU3F3, POU4F1, POU4F2, PPFIA4, PPP1R1A, PPP1R3E, PPP1R3G, PPP2R2C, PRAP1, PRDM8, PREX1, PREX2, PRICKLE2, PRKCB, PRKCG, PRKCQ, PRKG1, PRKG2, PROCA1, PRODH, PROK2, PROKR1, PROM2, PRPF40B, PRR35, PRR5L, PRRT2, PRRX1, PRSS12, PRSS22, PRSS36, PRSS53, PRSS56, PRTFDC1, PRTN3, PSD, PSD2, PSD4, PTCHD4, PTF1A, PTGER3, PTGER4, PTGES, PTGS1, PTH1R, PTP4A3, PTPN18, PTPN5, PTPRD, PTPRO, PTPRZ1, PTX3, PVALB, PVRIG, PWWP3B, PYROXD2, QPCTL, QRFPR, RAB26, RAB3A, RAB3C, RAB6D, RARB, RASAL1, RASGEF1C, RASGRF1, RASGRF2, RASGRP2, RASL10A, RAX, RBFOX3, RCOR2, RCSD1, RDH5, REEP6, RELL2, RELN, RERG, RET, RFPL2, RGMB, RGS16, RGS4, RGS7, RGS7BP, RHBDL1, RHPN1, RIMBP2, RIMS2, RIPPLY2, RIPPLY3, RNF144A, RNF157, RNF180, RNF207, RORA, RORB, RPL36A, RPRML, RSKR, RSPO1, RSRP1, RTN1, RTN4RL1, RTN4RL2, RUFY4, RUNX2, RUSF1, RXRG, S100A1, SALL3, SAMD14, SAMD5, SAP25, SAXO5, SBK1, SCD, SCG3, SCN4B, SCN9A, SCNN1D, SCUBE1, SDK2, SDR16C5, SEC16B, SEC31B, SECTM1, SEL1L3, SELL, SEMA3E, SEMA4G, SEMA5B, SEMA6B, SEMA6C, SERINC4, SERPINE2, SERPING1, SEZ6L, SEZ6L2, SFI1, SFRP5, SGPP2, SH2D3C, SH2D5, SH3YL1, SHANK1, SHANK2, SHC2, SHD, SHISA3, SHISA8, SHISA9, SHISAL2B, SIAE, SIDT1, SIX2, SLC13A4, SLC13A5, SLC15A2, SLC16A5, SLC16A6, SLC16A8, SLC18A3, SLC1A1, SLC1A2, SLC1A6, SLC22A17, SLC22A3, SLC22A31, SLC24A4, SLC24A5, SLC25A27, SLC25A35, SLC25A48, SLC27A1, SLC27A6, SLC2A4, SLC30A3, SLC32A1, SLC33A2, SLC35F3, SLC37A2, SLC37A4, SLC39A10, SLC43A1, SLC44A5, SLC4A4, SLC5A11, SLC5A5, SLC60A1, SLC67A1, SLC68A1, SLC6A1, SLC6A17, SLC6A2, SLC6A20, SLC6A6, SLC7A10, SLC8A2, SLC8A3, SLC9A2, SLC9A3, SLC9A5, SLCO2A1, SLCO3A1, SLCO5A1, SLCO6A1, SLIT1, SLIT3, SLITRK1, SMOC2, SNAP25, SNCB, SNED1, SNTB1, SORCS2, SORL1, SOSTDC1, SOWAHA, SOWAHB, SOX11, SOX21, SOX3, SOX8, SP6, SPATA6L, SPMIP5, SPOCK1, SPOCK3, SPON1, SPP1, SPPL2B, SPRY1, SPTLC3, SRCIN1, SREBF1, SRPK3, SRPX, SSTR1, SSTR2, SSUH2, ST14, ST3GAL1, ST6GAL1, ST6GAL2, ST6GALNAC3, ST6GALNAC5, ST8SIA1, ST8SIA2, ST8SIA5, ST8SIA6, STARD4, STAT6, STC1, STK32B, STMN2, STUM, STX1B, STXBP5L, STXBP6, STYK1, SUGCT, SULF1, SUSD4, SV2B, SYBU, SYCE1L, SYCP2, SYN3, SYNDIG1, SYNE3, SYNGAP1, SYNGR3, SYT12, SYT15, SYT16, SYT17, SYT2, SYT6, SYT7, SYTL2, TACC2, TAFA2, TAFA3, TAFA4, TAS2R5, TBC1D26, TBC1D30, TBX21, TBXT, TC2N, TCF24, TCHH, TCIRG1, TDRD6, TENM4, TERT, TEX15, TEX19, TEX22, TFAP2B, TGFA, THBD, THBS3, THEM6, THSD7B, TIGD4, TLE2, TLL1, TM6SF2, TMC5, TMC6, TMC8, TMCO6, TMEM100, TMEM132B, TMEM132E, TMEM145, TMEM151A, TMEM154, TMEM163, TMEM169, TMEM171, TMEM176B, TMEM178A, TMEM179, TMEM200A, TMEM215, TMEM229A, TMEM255A, TMEM255B, TMEM266, TMEM47, TMEM59L, TMEM74B, TMPRSS2, TMSB15A, TNFRSF11B, TNFRSF13C, TNFRSF25, TNFSF13B, TOGARAM2, TOX, TOX3, TPCN1, TPM2, TPSG1, TRAF1, TRHDE, TRIM29, TRIM46, TRIM54, TRIM9, TRPA1, TRPC6, TRPM4, TSLP, TSPAN11, TSPAN7, TSSK3, TTC3, TTLL13, TTLL3, TTLL6, TTN, TTPA, TTYH1, UBE2QL1, UCP1, UNC13A, UNC5A, UNC5CL, UNC80, UNCX, UTF1, VAMP1, VAMP2, VCAN, VENTX, VGF, VGLL2, VIPR2, VSNL1, VSTM2A, VSTM2B, VSTM2L, VWA2, VWA3A, VWA5B2, VWDE, WAS, WDR27, WDR31, WDR86, WDR90, WDR97, WFDC1, WFDC2, WIF1, WNT1, WNT16, WNT2, WNT3A, WNT4, WNT6, WNT7A, WNT7B, WNT8B, WNT9A, WNT9B, XK, XKR5, YJEFN3, YPEL1, YPEL4, ZBED6, ZBTB7C, ZC3H6, ZFYVE28, ZIC3, ZMAT1, ZMAT4, ZMYND10, ZMYND15, ZNF251, ZNF334, ZNF365, ZNF385C, ZNF385D, ZNF469, ZNF692, ZNF704, ZNF789, ZNF837
Column: 41586_2022_4598_MOESM6_ESM.xlsx-Fig_4h-RING1B-2A_upreg

Genes (587): AARS2, ABCF2, ACADM, ACAT1, ACIN1, ACSL3, ACTA1, ACTG1, ACTL6A, AGK, AHCY, AHSG, AIFM1, AK3, ALB, ALDH18A1, ALDOA, ALYREF, ANAPC2, ANAPC7, AP2B1, APEX1, APRT, ARF3, ARF4, ARGLU1, ARHGDIA, ARL6IP4, ATAD3A, ATAD3B, ATP1A1, ATP2A2, ATP5F1A, ATP5F1B, ATP5F1C, ATP5ME, ATP5MF, ATXN10, BAZ1A, BCLAF1, BCOR, BDH2, BLMH, BMI1, BRD2, BRD4, BSG, BYSL, CALM2, CALML3, CALML5, CALU, CANX, CAPN1, CAPRIN1, CAPZA2, CAPZB, CASP14, CAT, CBX2, CBX3, CBX4, CBX5, CBX7, CBX8, CCDC47, CCT2, CCT3, CCT4, CCT7, CCT8, CD2BP2, CDC16, CDC23, CDC5L, CDK1, CELA3B, CFL1, CHCHD3, CHD5, CHTOP, CLPX, CLTC, COX7A2, COXFA4, CPSF6, CPSF7, CRNKL1, CSE1L, CSN1S1, CSTA, CTBP1, CTBP2, CTRC, CTSD, CYC1, DARS1, DCAF7, DCD, DDB1, DDOST, DDX17, DDX21, DDX23, DDX39B, DDX3X, DDX41, DDX46, DDX47, DDX5, DECR1, DEK, DHCR7, DHX15, DHX30, DHX9, DIMT1, DIS3, DNAJA1, DNAJA2, DNMT3A, DPM1, DPY30, DSC1, DSC3, DSG1, DSP, DYNC1H1, DYNLL1, EBNA1BP2, EEF1B2, EEF1D, EEF1G, EEF2, EFTUD2, EI24, EIF2S1, EIF4A2, EIF4A3, EIF5A, ELAVL1, ELOB, EMD, ENO1, ENY2, ERH, ERLIN2, ERO1B, FABP5, FAF2, FBL, FBRS, FKBP2, FKBP3, FLG, FLG2, FLNA, GAPDH, GATAD2A, GLRX, GNAS, GNL3, GP2, GTF2I, GTF3C1, GTF3C2, GTF3C3, GTF3C5, GTPBP4, H1-3, H2AC11, H2AZ1, H2BC18, H3-7, H3C15, H4C1, HACD3, HAL, HBA1, HBD, HBG1, HDAC2, HDGF, HELLS, HLTF, HNRNPA0, HNRNPA1, HNRNPA2B1, HNRNPA3, HNRNPAB, HNRNPC, HNRNPD, HNRNPDL, HNRNPF, HNRNPH1, HNRNPH2, HNRNPK, HNRNPL, HNRNPM, HNRNPR, HNRNPU, HNRNPUL2, HPRT1, HRNR, HSD17B10, HSD17B12, HSP90AB1, HSPA1A, HSPA5, HSPA8, HSPA9, HSPD1, HSPE1, IDH3B, IGLL5, IK, ILF2, ILF3, IMMT, IMPA1, IMPDH2, IRS4, JUP, KDM2B, KHDRBS1, KHSRP, KPLCE, KPNB1, KPRP, KRT1, KRT10, KRT13, KRT14, KRT16, KRT17, KRT2, KRT34, KRT5, KRT6A, KRT6B, KRT77, KRT78, KRT80, KRT9, L3MBTL2, LBR, LCN1, LDHB, LGALS7, LMNA, LMNB1, LOC102724594, LRPPRC, LTF, LUC7L2, LUC7L3, LUM, MACROH2A1, MAGOHB, MATR3, MCM3, MCM4, MCM5, MCM7, MDH2, MDN1, MEN1, MGST3, MLLT1, MRPL12, MRPS16, MRPS17, MRPS18B, MRPS22, MRPS26, MRPS31, MSH2, MSH6, MT-ATP6, MT-CO2, MTA2, MTHFD1, MTHFD2, MYBBP1A, MYEF2, MYH10, MYH9, MYL12B, MYL6, NAP1L1, NDUFA10, NDUFA13, NIPSNAP1, NME2, NOC2L, NOC4L, NONO, NOP14, NOP2, NPM1, NR2F1, NSA2, NTPCR, NUCLEOLIN, NUDT21, NUP155, NUP93, OAT, OGN, P4HB, PARP1, PCBP1, PCBP2, PCGF2, PCGF5, PCNA, PDIA2, PELO, PELP1, PFDN2, PFKL, PGAM5, PGK1, PGRMC1, PHB1, PHC1, PHC2, PHC3, PHF5A, PHF6, PHGDH, PIP, PKM, PNISR, PNN, POF1B, POLDIP3, POLR2A, PPIA, PPIB, PPIE, PPIG, PPP1CC, PPP2CB, PPP2R1A, PPP2R2A, PRDX1, PRDX2, PRDX3, PRDX4, PRDX6, PRELP, PRKDC, PRMT5, PRPF19, PRPF38A, PRPF38B, PRPF40A, PRPF6, PRPF8, PRSS2, PSMA4, PTBP1, PTMA, PUF60, QKI, QPCTL, RACK1, RAD18, RAD21, RAD50, RALY, RAN, RANBP1, RANBP2, RANGAP1, RBBP4, RBBP7, RBFOX2, RBKS, RBM25, RBM39, RBM5, RBM8A, RFC2, RFC4, RHEB, RING1, RNF2, RPL10A, RPL11, RPL12, RPL13, RPL13A, RPL14, RPL15, RPL17, RPL18, RPL18A, RPL19, RPL21, RPL22, RPL23, RPL23A, RPL24, RPL26, RPL27, RPL27A, RPL28, RPL29, RPL3, RPL30, RPL31, RPL32, RPL34, RPL35, RPL35A, RPL36, RPL36AL, RPL4, RPL5, RPL6, RPL7, RPL7A, RPL8, RPL9, RPLP0, RPLP2, RPN1, RPN2, RPS10, RPS11, RPS12, RPS13, RPS14, RPS15A, RPS16, RPS17, RPS18, RPS2, RPS20, RPS23, RPS24, RPS25, RPS27, RPS28, RPS3, RPS3A, RPS4X, RPS6, RPS7, RPS8, RPS9, RPSA, RRBP1, RRP12, RRP1B, RSRC2, RUVBL1, RUVBL2, SAFB, SCMH1, SCML2, SCRIB, SEC11A, SEC61A1, SEC61B, SERPINB12, SERPINC1, SF3A3, SF3B1, SF3B2, SF3B3, SFPQ, SFXN1, SLC16A1, SLC25A1, SLC25A11, SLC25A13, SLC25A24, SLC25A3, SLC25A5, SLC25A6, SLC37A4, SLC3A2, SMARCA1, SMARCA5, SMARCE1, SMC1A, SMC2, SMC3, SMC4, SNRNP200, SNRNP27, SNRNP40, SNRNP70, SNRPA1, SNRPB, SNRPD1, SNRPD2, SNRPD3, SNRPE, SON, SPCS3, SRP9, SRPRB, SRRM2, SRSF1, SRSF10, SRSF11, SRSF3, SRSF5, SRSF6, SRSF7, SRSF8, SRSF9, SRY, SSR1, SSR4, SSRP1, STT3A, SUB1, SUGP2, SUPT16H, SYNCRIP, TADA2B, TARDBP, TARS2, TCOF1, TCP1, TECR, TG, TGM3, THRAP3, TIMM50, TMEM33, TMEM97, TMOD3, TMPO, TOMM22, TOP2B, TP53, TPM1, TPM2, TPM3, TRA2A, TRA2B, TRIM21, TRIM27, TRIM28, TRMT10C, TUBA1B, TUBB, TUBB2A, TUBB2B, TUBB4B, TUBG1, TUFM, TXN, U2AF2, U2SURP, UBC, UBE2V1, UBTF, UFM1, UQCRC2, USP7, VDAC2, VIM, WAPL, WDR18, WDR77, XPO1, XRCC5, XRCC6, XRN2, YTHDC1, YWHAB, YWHAE, YWHAG, YWHAQ, YWHAZ, YY1, ZBTB16, ZC3H18, ZNF326, ZRANB2
Column: 41586_2022_4598_MOESM4_ESM.xlsx-PHC2-IP-MS-Gene
Caption: The results of mass spectrometry identification of proteins that co-purify with Flag–PHC2 and Flag–CBX4

Paper: PMC8986528 (part 6 of 7)
